Paper: PMC12041606
Gene lists read by software from the paper's tables and supplementary files (Rummagene). Names were converted to human gene symbols, whatever the organism studied; row order is not kept.

Column: 41698_2025_906_MOESM2_ESM.pdf-5-Unnamed_0
Genes (11): AAMP, AARD, ABCC2, ABCC4, ABHD12B, ACTR1B, ADD3, AKAP13, AKNA, ALG5, ARPC2

Column: 41698_2025_906_MOESM2_ESM.pdf-6-ARPC2
Genes (18): ARPC2, ASAH2B, ASPDH, ATF1, AXIN1, B3GNT8, B9D2, BAMBI, BCKDHA, BORA, BRD3, C10orf105, C1orf122, C4orf33, CA11, CABLES2, POU2AF2, QNG1

Column: 41698_2025_906_MOESM2_ESM.pdf-7-CABLES2
Genes (19): CABLES2, CACNA1I, CALR, CAPN15, CAVIN1, CCDC146, CCM2, CDH1, CEBPB, CEP68, CERS5, CIB1, CKAP2, CKAP5, CLSTN2, CNTN2, CORO1C, COX14, POU2AF3

Column: 41698_2025_906_MOESM2_ESM.pdf-8-COX14
Genes (16): COX15, CRAT, CRTC3, CTU1, CXCR1, DACT1, DCBLD1, DENND4C, DIP2B, DIS3, DMAC2, DNA2, DNAJC16, DOCK10, EMC10, EXOSC5

Column: 41698_2025_906_MOESM2_ESM.pdf-9-F2
Genes (12): FADS1, FAM89B, FHL3, FIG4, FNIP2, FUT2, GABBR1, GCHFR, GDPGP1, GJC3, GNA12, GPATCH1

Column: 41698_2025_906_MOESM2_ESM.pdf-10-GPBAR1
Genes (16): GPN3, GTF2A2, HLA-DPB1, HLA-DQA1, HLA-DRA, HLA-DRB5, HLA-F, HNRNPA1L2, ICAM3, INPP5B, IQCH, IQGAP1, ITIH4, KCNK7, KIF1C, KL

Column: 41698_2025_906_MOESM2_ESM.pdf-11-LAMC1
Genes (16): LAMC1, LIMA1, LIMK2, LMOD1, LRP1, LRRIQ4, LZTS1, MAB21L2, MAMSTR, MAN2A2, MCFD2, METRNL, MEX3C, MGAT3, MRPS31, TMT1A

Column: 41698_2025_906_MOESM2_ESM.pdf-12-MTHFSD
Genes (19): HEMK2, MYO5C, MYO9A, MYRF, NAA38, NBPF9, NCF2, NDFIP1, NID2, NIN, NPLOC4, NTN5, NXN, OSBPL2, OTUD7A, PAFAH1B2, PARP6, PCNT, PCSK7

Column: 41698_2025_906_MOESM2_ESM.pdf-13-PDCD5
Genes (15): PDGFB, PIP4K2A, PKP4, PNKD, POLR1D, PREX1, PRKAA1, PTMS, PTPA, PYGL, RAD52, RASIP1, RBM22, RCCD1, RHPN2

Column: 41698_2025_906_MOESM2_ESM.pdf-14-RHPN2
Genes (15): RNF44, RPS5, RUFY2, RWDD2B, S100B, SBF2, SENP8, SF3A3, SFMBT1, SH2B3, SIDT2, SLC25A16, SLC30A8, SLC7A9, UQCC5

Column: 41698_2025_906_MOESM2_ESM.pdf-15-SOSTDC1
Genes (17): FASTKD4, SOX4, SPPL2A, STAB1, STAT6, STIMATE, SUGT1, TAC3, TAGLN, TIGAR, TIPE3, TMBIM1, TMEM258, TMEM80, TMX4, TRIM26, TRIM4

Column: 41698_2025_906_MOESM2_ESM.pdf-16-TRIM4
Genes (19): TRIM4, TTC33, UPB1, USO1, USP44, UTP11, UTP23, UVSSA, VPS29, VPS36, WDR43, WNT4, YWHAH, ZNF213, ZNF324B, ZNF329, ZNF408, ZNF446, ZNF79

Column: 41698_2025_906_MOESM2_ESM.pdf-17-Unnamed_0
Genes (8): AAMP, ABHD12B, ACTR1B, ARPC2, ASPDH, ATF1, AXIN1, B9D2

Column: 41698_2025_906_MOESM2_ESM.pdf-18-BAMBI
Genes (16): BAMBI, BRD3, C1orf122, CACNA1I, CDH1, CERS5, COX14, CRTC3, DENND4C, DNA2, FADS1, FAM89B, FNIP2, FUT2, POU2AF2, POU2AF3

Column: 41698_2025_906_MOESM2_ESM.pdf-19-GABBR1
Genes (15): GNA12, GPATCH1, GPBAR1, HLA-F, IQGAP1, LAMC1, LIMA1, LMOD1, LRP1, METRNL, MYO9A, NAA38, NDFIP1, NID2, NIN

Column: 41698_2025_906_MOESM2_ESM.pdf-20-NTN5
Genes (17): FASTKD4, NXN, PDGFB, PNKD, PREX1, PYGL, RASIP1, RPS5, RUFY2, SBF2, SF3A3, SFMBT1, SLC25A16, SOX4, TAC3, TMBIM1, TMEM258

Column: 41698_2025_906_MOESM2_ESM.pdf-22-Gene
Genes (23): AAMP, ABHD12B, ACTR1B, ARPC2, ASPDH, ATF1, AXIN1, B9D2, BAMBI, BRD3, C1orf122, CDH1, COX14, CRTC3, DENND4C, DNA2, FADS1, FAM89B, FNIP2, FUT2, GABBR1, POU2AF2, POU2AF3

Column: 41698_2025_906_MOESM2_ESM.pdf-23-GNA12
Genes (24): GPATCH1, GPBAR1, HLA-F, IQGAP1, LAMC1, LIMA1, LMOD1, LRP1, METRNL, MYO9A, NAA38, NDFIP1, NID2, NIN, NTN5, NXN, PDGFB, PNKD, PREX1, RASIP1, RPS5, RUFY2, SBF2, SF3A3

Column: 41698_2025_906_MOESM2_ESM.pdf-24-SFMBT1
Genes (9): FASTKD4, SLC25A16, SOX4, TAC3, TMBIM1, TMEM258, TRIM26, TRIM4, WNT4

Column: 41698_2025_906_MOESM2_ESM.pdf-25-Unnamed_0
Genes (18): ACTR1B, ADRM1, APOA1, ARFGEF2, ARHGAP21, ARPC2, ATF1, B9D2, BRD3, CABLES2, CEP170, CEP68, CEP89, CERS5, CKAP5, CNEP1R1, COX14, COX15

Column: 41698_2025_906_MOESM2_ESM.pdf-26-CRAT
Genes (20): CUL3, DACT1, DCAF12, DCAF17, DCBLD1, DIP2B, DNA2, DRAM1, ELAC1, EMC8, EXOSC5, FNIP2, GDPGP1, GNA12, GNL3, GPBAR1, HAS3, HIP1, HLA-F, HP

Column: 41698_2025_906_MOESM2_ESM.pdf-27-INTS11
Genes (21): IQGAP1, ITGB3, KCTD20, KIAA1671, L3MBTL3, LAMA5, LAMC1, LAYN, LIMA1, LMOD1, LRCH1, MAMSTR, MAPK13, METRNL, MYC, MYL2, NAA38, NBPF9, NISCH, OTUD7B, TMT1A

Column: 41698_2025_906_MOESM2_ESM.pdf-28-PAFAH1B2
Genes (21): PCBD2, PEDS1, PIAS1, PLIN1, PNKD, PPME1, PPP1CC, PPP1R11, PPP1R12A, PREX1, PTPA, RAD52, RCCD1, RHOV, RHPN2, RMI1, RUFY2, SH2B3, SMARCAL1, SMPD3, SPATA2

Column: 41698_2025_906_MOESM2_ESM.pdf-29-C4
Genes (17): STAB1, TANC1, TGFBR1, TMBIM1, TOR4A, TRIM4, TRMT6, TTLL13, TUBA1A, UACA, UBAP2, UBE2V1, VPS18, XYLB, YWHAH, ZNF408, ZNF473

Column: 41698_2025_906_MOESM2_ESM.pdf-103-GNA12
Genes (18): FASTKD4, GPATCH1, LAMC1, LMOD1, METRNL, MYO9A, NAA38, NDFIP1, NID2, NXN, PREX1, RPS5, SBF2, SFMBT1, SOX4, TRIM26, TRIM4, WNT4

Column: 41698_2025_906_MOESM2_ESM.pdf-112-Unnamed_13
Genes (5): ACTR1B, COX5B, MYBPC2, PYGL, ZAP70

Column: 41698_2025_906_MOESM2_ESM.pdf-156-C11orf9
Genes (5): FADS1, FADS2, FEN1, MYRF, TMEM258
